Paper: PMC12648230
Gene lists read by software from the paper's tables and supplementary files (Rummagene). Names were converted to human gene symbols, whatever the organism studied; row order is not kept.

Column: BNJ-11-6-703.nxml-Table_4-Code
Genes (7): EXOSC8, MRPL28, EXOSC9, EXOSC2, EXOSC10, EXOSC6, EXOSC1
